Paper: PMC12477005
Source: Rummagene, which extracts columns of genes from supplementary tables. Genes are given as human symbols even where the study used another organism, and not in the table's order.

Column: Table1.xlsx-Table_S5-Unnamed_7
Genes (1146): IRF1 KMT2A PSIP1 GPX1 XCL2 NFE2L2 GUK1 RPL39 PDE4D PIK3R1 SNRPD2 FGR GZMA YPEL3 BAX SRRM2 MT-ATP6 LIF UBE2N AREG RTN4 CLIC3 LAG3 UBE2B CREM RIPOR2 RPL27A PCSK7 SRI RPS2 ID2 CDKN1B CORO1B ANP32B PA2G4 CCDC12 ARRB2 CRIP1 SLC2A3 IER5 SSR4 ARHGAP30 ALDOA SLC25A3 DUSP2 IQGAP1 LAT EPSTI1 RPL34 CMTM6 LASP1 LAMTOR4 PLP2 FTL FCRL6 RPL13 ETS1 DNPH1 HNRNPR UQCRB CELF2 MRPS6 TMX4 REX1BD IFITM3 NDUFB7 RPS27 KMT2E FNBP1 STK17A MT-ND2 MSI2 S100A6 ADGRE5 HNRNPU RPL36 TMEM258 NAP1L1 COPS9 BRD4 RAB11FIP1 NDUFA13 CD6 ATP5MC2 DNAJA1 SELL UBXN4 CAPZB ANXA1 BIN2 ATP5MF LPXN HMGN3 RHOG PSMB8 SLC38A2 FYB1 ATXN2L CCDC85B COX6A1 S100A11 CD69 RNF213 LDHB RPL23A RPSA LGALS1 CD96 KTN1 RGCC KLRD1 BTN3A2 ARL4A RPS4X TAGLN2 PRF1 CLIC1 NAP1L4 NFKBIZ SUMO1 GZMK IFITM2 ST13 DOCK8 RASGRP1 AKAP9 ZNF331 HSPA5 BTN3A1 CCL3 CUTA TAF7 CNIH1 GLRX CLK1 ATP5MC3 ZYX GZMM ABRACL CCL5 NDUFA11 ATP5IF1 HINT1 SH2D2A SERBP1 BTF3 UQCR10 TC2N RPL9 GPR65 PSMD8 PSAP LCP1 ZEB2 ZNF207 NONO SF3B1 BIRC3 TRA2B MAP3K8 RPL3 SAMD3 CAPG RASSF5 CDC42EP3 ACTB RAD21 MOB1A RPS5 GNPTAB HSPD1 TIMP1 EIF3L SUMO2 H3-3B RUNX3 NINJ1 GPX4 YWHAZ PTGER4 C12orf57 LENG8 ECH1 MAL DUSP4 KPNB1 EDF1 MT-CYB SARAF NCOR2 RBM8A GZMH PDIA3 CEBPB PDE4B YPEL5 KRT10 TMC8 RPL23 UCP2 SH3BGRL3 MDFIC VIM TPST2 PKM SNRPB SEC61B HCLS1 SERPINB9 IFRD1 RPL4 CX3CR1 TSPYL2 PTPRC FCGR3A MAN1A2 GNLY RPL22 S100A4 UBXN1 CD160 PTBP1 WAC GBP2 DNAJB6 JPT1 ATP6V1F GCC2 IL2RG FCER1G DUSP5 HNRNPH1 USP15 EEF2 PYHIN1 CD55 ERP29 ARPC5 PPP2CA CAST PARP8 LTA4H COX4I1 LST1 MSN RACK1 RBM39 C19orf53 ANXA2 RPL18A AHR NDUFS5 RPL36AL HNRNPA1 DGKA EEF1D TBC1D10C MCL1 LUC7L3 RCAN3 TMEM123 RPL28 TNFAIP8 SMDT1 RBM25 ANKRD28 IDH2 NOP53 G3BP2 CD52 SRSF3 NUCKS1 PSME1 AQP3 TENT5C JTB LAIR2 CEBPD ENY2 CCR7 GNB1 CD44 APOL6 ISG15 SMG1 WAS ARHGAP15 SORL1 PTBP3 CHMP1B JMY UBC CD27 TAP1 ACTN4 ARPC5L ODF2L RPL6 CYCS CD84 ANXA6 SPCS1 ITGB1 LAMTOR5 DRAP1 RASSF1 CKLF MIDN KDM6B UQCR11 NR4A2 EIF4A3 EIF3H SEC61G HLA-DPA1 FOSB BUD31 UBA52 SF3B2 VMP1 ISCU TANK STAT1 SERP1 RPS11 RBMS1 TLE5 PRMT2 BUB3 NAMPT GIMAP4 CCNL1 RGS2 HNRNPD CERK PIP4K2A KHDRBS1 FXYD5 TXNIP PSMB9 CD8B GNG5 CLEC2B FAM107B ROCK1 PARK7 ELOB MACROH2A1 PRRC2C TMEM59 ICAM3 TYMP EIF3G PNRC2 IDS RPS26 XBP1 MT-CO2 NDUFB4 PPM1G SHISA5 SRSF2 UXT H1-10 RPL24 CCND3 MT-ND4 TRIR CNOT6L HSP90B1 RILPL2 COX7A2 KRT86 TNFRSF9 NOP58 RTRAF GPBP1 FYN VDAC1 RPS15 NSA2 SPRY1 LYAR BTG3 DSTN NFKBIA SF3B6 RABAC1 DYNLL1 SERTAD1 ATP5F1B MBP UGP2 HSPH1 ANKRD12 SRGN CD63 SYNE2 MACF1 YY1 IL6ST CTSB PRDX5 RPL31 INPP5D GAPDH GZMB CACYBP TLN1 ATP5MK CTSW TPR DDIT4 PMAIP1 CCL4L2 PCBP2 APOBEC3C FOXP1 NDUFB2 ITK BCL11B HIGD2A LEPROTL1 SELPLG SNX6 HSPB1 SELENOH DIAPH1 MT-ND5 TBX21 RPL27 FUS ITGAL RPS13 ADD3 TMED9 GMFG SRP14 OAZ1 SQSTM1 HIPK1 PRDM1 PSMA2 RPS6 PPA1 RPL15 HMGB2 UBE2D2 DDX3X SLA IL7R MTDH PSMB3 CNN2 RPS6KA3 ZC3HAV1 RHBDD2 TPI1 DYNLRB1 YWHAQ EIF4A2 RPL32 RBPJ LNPEP HSP90AA1 CYFIP2 RPS3 CALM2 ATP5F1E KLF6 ATP5ME ZNF706 FKBP11 MT2A SRSF9 CD99 ANAPC16 ITM2C PNISR RANBP1 CSDE1 PRKCH EIF3M REL RPL35 DNAJB1 CXCR4 TMED10 KLRC1 BPTF CTSS EIF3F PSMA1 NCOA7 TPM3 TRA2A RPL22L1 RPS23 TGOLN2 ACTR3 FGFBP2 NEU1 RAN FKBP1A ABHD17A TNFRSF4 EOMES TNF DUSP16 CD53 PPP1CA AKAP13 SKIL SYNRG BRD2 GYPC ACTG1 EML4 BZW1 CD40LG IL2RB MYL12A RPL8 VOPP1 NSD3 CHCHD2 PIM3 SKAP1 VASP RAB8B SPTY2D1 SIRPG NDUFB9 LIMS1 KLRF1 NDUFB10 RPL29 DDX17 EZR ATP5F1D BLOC1S1 TNFRSF18 HLA-E TGFB1 LCP2 ANP32E SLC3A2 NR3C1 HLA-A CDK2AP2 KIT CD4 ISG20 KRTCAP2 SF3B5 PAXX NUCLEOLIN CD82 RPS24 SLC25A5 PABPC1 RAC1 GNAI2 CD247 HERPUD1 ZBTB38 PTP4A2 HLA-B MYCBP2 AKNA MLLT6 HNRNPK HNRNPC RAB27A RPL14 CDC42SE1 EIF2S3 CFLAR RPL26 RPLP0 COMMD6 RPS15A NDFIP1 TIPARP MAGEH1 RPL11 SDCBP RBX1 RSRP1 NDUFB8 PLAAT4 S1PR5 MAFF EGR1 HELZ CARD16 LY6E ITM2B BHLHE40 COX8A FOS TRAPPC1 TOMM7 PPP2R5C RNASET2 IKZF1 S100A10 IFNG ERH PLIN2 MRPL33 NACA RPS10 CTSD ADGRG1 JAML SLC38A1 HLA-DQA1 HLA-DRB1 MT-CO1 RPL35A RSL24D1 XRCC5 RPS19 RNF167 SUB1 TUBA1B RAP1A RGS1 SUN2 RHOB SELENOK CAPNS1 NPM1 PTGES3 IFI27L2 MIF CAPZA1 VAMP2 HCST BCLAF1 RPS7 ARPC2 MZT2B TOX2 PPP1R12A SEC11A CALM3 MBNL1 IFI16 FABP5 PRDX2 CYBA WDR1 EMB ZFP36L2 APOBEC3G LBH SP100 CYRIB SAT1 PPIB EID1 VAMP8 CYTIP B4GALT1 JUND TNFRSF25 PSMA7 UBB PNRC1 PTPN18 SRSF7 RPL7A FAM177A1 CFL1 DEDD2 BBLN HMGB1 ZFP36 CTNNB1 FBL RPS8 TMA7 TPT1 RPL17 CCND2 IFI6 HSPA1B ST3GAL1 IKZF3 SNRPN NDUFV2 GIMAP7 CALR RPL37A CSTB MT-ND1 LEF1 EEF1B2 MAF MT-ND4L TMSB4X SYTL3 SMAP2 RPL19 CDKN1A ACTR2 NHSL2 CBX3 ATP5MG CALM1 CD2 NDUFC2 KLRG1 NBEAL1 SPN RPL5 ANP32A P4HB PHACTR2 PLK3 NOP10 RPL37 LMAN2 SMARCA2 OGA RPS27A EIF3E CCNI NCR3 CAP1 COPE MYADM PRKCB LAMP1 ATP1A1 STOM MT-ATP8 CIRBP JCHAIN AMD1 RPL10 VPS28 EIF3D BCL2 TLE1 CD8A HECA GRK2 TTC3 CIB1 GDI1 LGALS3 PCM1 TNFAIP3 ATP6V0E1 BTG2 ITM2A H2AZ1 DDX21 PTPN4 NHERF1 IER2 NDUFA3 GPR183 PRDX6 NDUFS6 PAG1 TOB1 TMEM243 SOD1 TNIP1 TECR CXCL13 ARHGEF1 SCAF11 NIBAN1 ERN1 CCSER2 PSME2 MYL6 TAGAP TRMT112 PPP1R15A EIF5 TYROBP RPS9 SYNE1 TRAM1 HP1BP3 BST2 HMGN1 MAP1LC3B RPS16 CD3E UQCRH ATP6V1G1 PTPN7 PET100 SLFN5 PGK1 SIGIRR WSB1 TCF7 IL4I1 MYH9 RPL13A SLC4A10 DOK2 ATP5MJ GSPT1 ATP1B3 SKP1 HNRNPUL1 GADD45B CTLA4 RPS28 ATP5PO SH2D1A MT-ND3 LAPTM4A YWHAE ATF4 TXN ZFAND5 MYO1F GBP5 ADD1 SYNGR2 PCBP1 CD164 PPP1CB MEAF6 LDHA SDF4 CD3D EWSR1 FKBP5 SPON2 CTSC ICOS ARGLU1 RHOA MRPS21 ZC3H12A FURIN WASF2 SERPINB1 CLEC2D PIK3IP1 COX7B KLRB1 SF1 NKG7 CHST12 GADD45G NFATC3 RHOH LSM7 FAU RPS29 CANX ZFP36L1 EIF4A1 CCR6 SAP18 FTH1 MATR3 ADAM10 DUSP1 CORO1A SAMSN1 RPL36A CD74 RPS21 DHRS7 ARAP2 NR4A1 TAPBP PLAC8 C1orf21 FLNA PRSS23 IL10RA JAK1 OSTF1 HOPX COX5A STK17B PRKACB PIM2 STAT3 RBL2 RPL12 CCL4 CPNE1 GPRIN3 PREX1 APBB1IP RPLP1 PGAM1 TNFRSF1B CLDND1 SEC11C BTG1 C6orf62 PSMB6 SPCS3 IL2RA LSM14A JUNB LDLRAD4 COX17 PFDN5 ARL6IP1 UBE2S GABARAPL1 HLA-C ELOVL5 SLTM SPOCK2 NOSIP WIPF1 TUBB4B EEF1A1 GPR171 PAIP2 PSMB1 CMC1 CAPN2 MAPK1 AP2M1 EIF4G2 LITAF GLIPR1 HLA-DQB1 PPP1R2 YWHAB LMNA UTRN RORA SELENOW FOXP3 LMO4 SCAND1 IDI1 TPM4 CITED2 PHLDA1 EMP3 FOSL2 ARPC3 EIF3A ARHGAP9 SRPRA RESF1 KDM2A SCP2 UQCRQ APMAP POMP RPL30 CST7 CSRNP1 HSPE1 SRSF11 N4BP2L2 PRNP RNF19A RPS20 YME1L1 TMIGD2 ATP5PD COTL1 RPL21 DAD1 RPL38 SH3BGRL RSL1D1 TUBA4A XCL1 CHMP2A BRK1 PTPN22 RPL41 CDV3 ATM ICA1 ARL6IP4 JUN ARID5B RGS10 CD7 TNFSF13B RAC2 SERF2 PPP1R18 UBL5 GSN RPS27L APRT CD28 ATRX RPLP2 GABARAPL2 MTPN COX7C PRR13 UHMK1 PPP1CC RNF145 LTB TIGIT PPP3CA IFITM1 BSG STING1 SELENOT GNG2 MICOS10 PDCD1 SOCS1 EFHD2 TRAF3IP3 RPS12 COX6B1 PLEK EIF4B RPS18 SNU13 PBXIP1 PAK2 SNX3 GSTP1 RPL18 CAT ITGB2 NDUFB11 PER1 IRF2BP2 HNRNPA2B1 SNRPG TERF2IP POLR2K HLA-DRA EVL VSIR CDC42 GATA3 LSP1 NEDD8 C12orf75 AHNAK PPP1R15B GNAS CD83 LIMD2 ARHGDIB TMSB10 HLA-DPB1 TCF25 ARL6IP5 B2M MZT2A PEBP1 ARPC1B RHOC GSTK1 FMNL1 EIF1 WNK1 SOCS3 TBC1D4 H3-3A RPS14 CD48 TSC22D3 NDUFB1 SATB1 IQGAP2 PRKAR1A SET RAP1B TRAT1 MYBL1 EIF3K RPS3A MRFAP1 KLF2 RPS17 HNRNPA0 SLAMF7 ADAM8 COX5B NMB PRELID1 PFN1 TSPO DBI TPP1 TUBA1A TMBIM6 CD5 CYLD RPL7 ATP5PF CCNH DDX6 PDCD4 FOXN3 AKIRIN2 MT-CO3 CD81 CD3G CCDC69 OST4 IL32 CD47 COXFA4 ALOX5AP HNRNPA3 FKBP8 RPS25 ENO1 HLA-F RPL10A ARPC4 WDR83OS ARID5A MGAT4A SH3KBP1 HSPA1A GADD45A POLR2L HSP90AB1 BATF ARL4C ARID1A HSPA8 NFKB1 OCIAD2 PNN PRDX1 PIM1 RPS4Y1
